Gene lists read by software from the paper's tables and supplementary files (Rummagene). Names were converted to human gene symbols, whatever the organism studied; row order is not kept.

Genes (16): DKK1 ESR1 FGF1 FGF18 FGF2 FGF9 FNDC3A HAND2 IL15 LIF MKI67 NR2F2 PGR WNT11 WNT4 WNT5B
Column: elife-61257-fig1-data7.xlsx-Figure_1_source_data_7-Unnamed_15
Caption: genes that stimulate proliferation of the luminal epithelia were abundantly expressed (Figure 1D and **Figure 1—source data 7**)  RNA-Seq data from opossum endometrial samples.Gene expression in TPM. NP = non-pregnant; d7, d12.5, d13, d13.5–14.5 = day 7, 12.5, 13, 13.5–14.5 of pregnancy, respectively; N2_9mo, N3_10mo = non-pregnant endometrium 9 and 10 months after pregnancy, respectively

Genes (16): ARNT2 BMAL1 BMP4 CHUK CRKL EOGT GSK3B HAND2 IL15 LMNA MYD88 PEX11B RTKN2 SERPINH1 SLC17A5 ZMPSTE24
Column: elife-61257.nxml--Gene
Caption: cytokine previously shown to be expressed in the endometrium and decidua (Figure 3A and **Table 2**)  Exemplar genes differentially expressed in ESFs upon siRNA-mediated HAND2 knockdown.Mean, base mean expression level. FC, log2 fold change. SE, standard error in log2 fold change. WS, Wald statistic. p-Value, Wald test p-value. Adj-p, Benjamini-Hochberg (BH) adjusted p-value. Function, function of gene inferred from Wikipathway 2019 human annotation. Association with preterm birth (PTB, HP:0001622) and premature rupture of membranes (PROM, HP:0001788) inferred from human phenotype ontology annotation*.Table 2—source data 1.Differential expression of genes in RSA, IF and PE (in ESFs and DSCs) in relation to genes differentially expressed upon HAND2 knockdown in ESFsARNT2ARNTLIL15BMP4GSK3BHAND2CHUKIκBKEMYD88NFκBIERTKN2CRKLEOGTLMNAPEX11BSERPINH1SLC17A5ZMPSTE24

Paper: PMC7943190
